Paper: PMC10766618
Gene lists read by software from the paper's tables and supplementary files (Rummagene). Names were converted to human gene symbols, whatever the organism studied; row order is not kept.

Column: 41598_2023_50213_MOESM1_ESM.docx-2-Unnamed_0; 41598_2023_50213_MOESM1_ESM.docx-3-Unnamed_0
Caption: of the Declaration of Helsinki. The information relative to patients are reported in Table **S1**  Supplementary Information
Genes (36): UNG, TFB2M, EXOG, POLRMT, RAD51, POLG2, XRCC6, ERCC8, POLG, MGME1, DNA2, XRCC4, TOP3A, PNKP, FEN1, OGG1, NTHL1, APEX1, RAD23A, ERCC2, LIG3, SSBP1, TWNK, RNASEH1, TOP1MT, NEIL2, NEIL1, TEFM, PARP1, MUTYH, ERCC6, YBX1, BRCA1, TFAM, MRE11, MPG
